Paper: PMC7117539
Source: Rummagene, which extracts columns of genes from supplementary tables. Genes are given as human symbols even where the study used another organism, and not in the table's order.

Column: main.nxml--Epitope
Caption: epitopes from S1, S2, and N protein (S1: 24-150,240-255,290-400,532-537; S2:1-65; N:1-120, 290-410) were selected (**Table 1**)  Character of each selected epitope and used primers in the designF1F2F3F4F5F6F7
Genes (5): F3, ATP5PF, F7, F5, F2
